Source: Rummagene, which extracts columns of genes from supplementary tables. Genes are given as human symbols even where the study used another organism, and not in the table's order.

Genes (763): APCDD1, FASN, CYB561A3, ALDH1L1, SCYL1, UNC13D, MMEL1, RHOB, HES6, NFATC2, TMEM184A, MYH9, TRIO, LMO3, DBN1, ARL4C, FOS, KCNK3, BHLHE40, CKB, KIF1A, NIBAN2, ASPNAT, GPR37L1, MYLK, TFEB, DUSP7, AMER3, SH3BP2, MPRIP, NFIA, ITGB3, SCGB1A1, SYS1, NKD1, MYO18A, CUEDC1, TH, ADAMTS2, TAB2, SLC44A3, CAVIN1, NUAK2, TAFA5, NAT10, PPP1CB, SLC25A18, SPATA2, SPATA24, TRAK1, SPHK2, APBA2, SORBS1, HNRNPU, MN1, MMP14, PHLDA3, GPR3, FBXL14, CST3, TRAF6, ID1, CD9, EFS, VAV2, WDR81, LRRTM2, CEBPG, VPS37B, PRPF40B, AGO2, MXI1, LRP5, ARHGAP23, FAM107A, WASF2, NAB2, LENG8, SH3BP4, MTSS2, FGFRL1, GALNT2, CTSD, TPPP2, GAPDH, RFX4, RFX2, GPR55, SLC66A2, MRAS, SLC20A2, MECOM, RARA, ZBTB16, ASIC3, SOX2, ZNF428, SELENON, RGS3, LTBP2, PKM, ABCA1, NDUFS8, ACSL6, ROR2, EMC6, PMEPA1, PALM, SLC22A23, C12orf57, PSAT1, OGFR, PBX1, SMOC1, ZNF703, REPIN1, SGMS1, TNFRSF25, USP2, CHD5, ARHGAP1, PPP2R1B, MTCH1, CLCNKB, RPL19, EGLN3, CROCC, CLCN2, PITPNC1, C11orf58, EPS8L2, PYGM, RHOBTB2, AQP1, DLG5, HOXB3, POU3F2, FAM167A, TRAF3IP2, STAMBPL1, FXYD6-FXYD2, PFKFB3, SNN, EPHX1, NTRK2, OSBPL5, REV1, JUN, PSD3, INPP4A, GRIK4, CDX1, SPTAN1, XRCC3, ANKRD2, PSD2, SALL1, B3GNT5, SOX9, TSEN34, SMAD7, GTF2IRD1, SREBF1, TPPP, MT4, DAB2IP, ADSS1, ITPKC, XIRP1, PRIMA1, NINJ1, PHGR1, GRIFIN, TOGARAM2, ZBTB7A, PRRC2B, MLLT1, ZBTB47, SDC1, PEA15, ADAMTSL2, LRRN2, UBC, BCAT2, NOL4L, ENTPD8, KLHL26, PDLIM2, CBX4, UBE2D3, HSPB8, JUNB, TRAF4, AGRN, SOX13, ALDH3A1, DHRS12, MAP3K14, CAPS, ANP32A, SCARA3, IDH2, HSD17B1, CCR7, CDK2AP1, NUDT2, MAFF, INHBB, PPP1R12B, EPHA2, PLEC, ASIC4, EDN2, RIC8B, ZNF423, PEAK3, FBRSL1, BOC, DPYSL2, SYT11, SLC43A2, NUAK1, PTBP1, CLSTN1, GPSM1, CCDC8, PCYT2, SMAD3, FAAP20, TOB1, SNCG, ALKBH5, COL6A2, ZNF219, LLGL1, PDE4DIP, TMUB1, WNK2, CISH, PTPA, PLK3, IL6R, NSD3, NFIX, VGLL4, CABP7, CD82, MYO1C, KDM4B, PLXNA2, GAS7, ZFP36L1, GNAZ, ZNF532, EFHD2, GRIN2C, SIRPA, REXO1, ATP6V0E2, CCDC9, ADGRG1, LRRFIP1, IRF1, VAMP2, LRATD2, MXD4, H6PD, IRS1, ZFHX3, TSC22D3, OSBPL11, QKI, PPP4C, PPP1R12C, PRKAG2, PYCR3, MAPK11, CIRBP, SNAPC2, GNA13, DDR1, LMNA, TRIM8, NADK2, ZDHHC22, GNAI2, ARHGAP12, KBTBD13, MKNK2, PDXK, CRB2, PRCP, CISD3, TEF, AGT, COTL1, DIPK2A, MLC1, PNKD, SLC16A13, MAT2A, KLF9, CRLF1, COL6A1, RGMA, ALDH4A1, RRBP1, PALD1, COX6A1, ABTB2, BCAR3, ST6GALNAC6, TSC22D2, RHOC, ACOT11, TCF7, ZHX2, CENPM, BHLHE41, KLF10, DKK3, SPSB1, AHNAK, FOXK1, COL16A1, YWHAZ, VANGL2, PTMS, ZBTB7B, EVA1C, POLR3H, PLB1, SH2D6, C1orf198, NUFIP1, NFATC1, LAPTM5, ARAP1, TBC1D2B, PTPN3, KIF26A, PREX1, RXRA, BCL2L12, FMN2, HNRNPH3, CD44, FOXO3, PIK3R2, MFAP4, ANGPTL2, RERE, TTYH3, LYPD1, FLRT1, MAP2K3, HES1, ADCYAP1R1, TMC8, POMT2, CLIP2, APMAP, EGFR, GRAMD4, SLC22A4, EGLN2, CACHD1, CDC42EP1, UBE3A, TEX44, SUSD6, FSCN2, KANK1, APLNR, CHMP6, PLEKHG3, ARK2C, GSG1L, PXN, ISYNA1, ITIH5, CDC42EP4, HSPG2, CCDC88C, PLXNB1, SYPL1, SDK2, CNTFR, OTOS, SAP25, ACKR3, ZBTB20, DGLUCY, ANKRD13B, PITPNM2, PLCD1, TRIM2, SBNO2, FAM124A, GRAMD2B, ZNF185, LMX1B, RNF181, FGFR2, TP73, SCARB1, DPYSL3, RASSF8, ASPSCR1, PPP1CA, NR2F2, LGR6, PTP4A3, PHF2, RFX3, IQSEC1, SKIDA1, ABLIM1, MAPK8IP1, CYP2W1, PRR35, BCL6, MICAL3, RDH5, LRP8, BCAN, TMEM115, FBLN1, GMPR, COL4A1, C9orf50, ARVCF, RAPGEF1, SPATA13, NEK6, KIF7, SYT17, SPAAR, FTO, DIXDC1, PIM3, CIC, SYNE3, NR4A3, TUBB2B, SAMD4A, RALGDS, SLC34A3, CRIP2, BAIAP3, MYO7A, CACNA1I, NDRG4, SPEG, ST3GAL4, PLCH2, CSNK1G2, CLDN5, CCDC85C, WWTR1, ATOH8, KSR1, AZIN1, GIGYF1, KCNN3, ACTB, CDADC1, HEY2, TSHZ1, SEC14L2, SIN3A, MTMR2, SOX1, AXIN2, ATP1B1, ACTN4, DRC8, TCF4, KLHL29, GFAP, NAIF1, BRD2, NAV2, MTURN, SPOCK2, RFX1, HDAC7, RBM38, GLIPR2, ALPP, AHNAK2, NRARP, RRAD, FEZ1, SUN1, STK35, SLC39A14, TK2, BRD3, FOSL1, SLC35G6, CACNA1H, PPP1R9B, HSD11B2, FTH1, CLIC4, STON1-GTF2A1L, EPS8L3, CEP295NL, CORO2B, ANXA11, GPRC5B, CFAP90, ZIC4, GNG7, TNFRSF1A, ZFTA, ITGB4, MGAT1, LY6H, ACTN1, TMEM201, CDC42BPG, RHOT2, VASN, VWA1, OGDH, CEP68, HDGF, SRF, KCNMA1, STX10, KCTD11, SLX4IP, SQSTM1, KIAA1614, AGPAT3, ST6GAL1, ENTPD2, HPCAL1, FLNC, ECH1, CD151, PSAP, VIPR2, TAGLN2, FGFR1, ZNF787, RAB29, TRAF7, DEPP1, RPS15, LPAR5, BTG2, LAMA1, ABR, MBD6, NCOR2, S100A16, MYRF, NFE2L2, U2AF2, ZC3H3, CSPG4, PIGV, PFKP, ALDH2, BIN1, GRAMD2A, FBLN5, HSPA1L, CSNK1E, MACF1, ARHGDIA, NTMT1, RARG, FOXO6, ATP5PO, RGS12, MSI1, IRF2BPL, NEDD9, CPEB2, LDLRAD4, IER5, PDLIM4, PAX6, APRT, SMOX, PYGO2, NHERF2, RAD51B, KCNJ12, ERGIC1, NFIB, MICALL2, PTCH1, ARID1A, ZFP36, SMIM5, ENO1, IFITM3, KIF21B, MYOF, IGFBP5, EYA2, ERF, STON2, INPP5A, PPP1R35, SLC6A1, LGI1, EFHD1, PHYHIP, GPR84, SLC25A51, CDKN1B, ZIC5, C10orf105, FBLN2, HS6ST1, WFS1, SDC3, ARHGEF10L, GTF2I, CDIP1, ELN, KLHL21, PDIA5, SEMA4B, NR4A1, PFKL, ZBTB18, SYNC, SIL1, GRIN2A, GALNT15, SH3PXD2B, HEPACAM, ABTB1, KCTD15, ABHD11, NWD1, FAM20C, ARHGAP4, MEIS2, TXN2, ENHO, COMP, MICALL1, CHST3, NPTX1, NAA20, NAV1, ARID2, TNIK, RASA3, RUMY3, TMEM132A, SLC37A1, FAM178B, CYP2J2, IGSF8, STARD3, LASP1, ID3, PSEN2, PLEKHA7, LHX2, MARK2, AMZ2, BRSK2, ADCY2, GSN, COL8A2, TPM4, BCL2L1, SOCS3, SLC1A3, CHST12, NYAP1, CRYAA, CPTP, A4GALT, ZFHX2, IGSF9B, SMAD6, DDIT4, MCFD2, KDM6B, GASK1A, GSE1, NFIC, PCDHGC5, LARP1, NR1D1, DLX2, MEF2D, RASGEF1A, DGCR6, ZNF608, GDF1, ZMIZ1, BCL2, STX18, SPEN, ZNF395, FGFR3, VANGL1, PTMA, CHKA, GAS6, TNRC18, SUPT4H1, SYNM, PTPRF, AFF1, NACC2, PCBP3, B3GLCT, PTGDS, KRT80, PLEKHH3, GATD3, HSPB1, TEAD1, CASZ1, STOML2, WBP1L, TNS3, GLI2, BCAR1, C16orf78, KLF6, MPND, NFE2L1, KCNK4, RASD1, ATP2B4, FSTL1, ARHGEF16, AQP4, HAUS7, PSME3IP1, TMEM161B, IER5L, RELT, AJM1, ZC3H4, KLF13, KCNQ2, RHOF, CHST15, S100B, AKT1, NDST1, UBE2H, LRP1, CNTN2, NXNL2, CCND1, MNT, VASH1
Column: NIHMS922534-supplement-Sup_Tables_1-23.xlsx-Confirmed_SEs_both_cohorts-Unnamed_3

Genes (735): ASS1, THRB, PLAG1, PRSS23, CSMD3, TRIM71, CALD1, PLCL2, SEMA3F, ARHGAP20, PIP4K2A, CHN2, KCNK5, RBM20, LDLRAD3, CLIC4, STK25, SNPH, NIPAL2, CDH22, CACNA1C, SLC24A3, PTPRE, PCDH12, IGF2BP3, SEMA6B, SOX18, MYO1F, NANOS1, SF3A2, GEMIN7, PPP2R2D, ADAP2, SLC39A11, MAP1LC3C, GRHL3, MYO1D, GSTM1, EPS15, SMOC1, FTH1, CACNA1A, TMEM151B, RIMS4, ARHGEF3, EVL, ASPNAT, GEM, GRM8, TMCC3, ATP1B1, DLL4, OLFML2B, LRRN2, SEMA3C, ICA1, CLU, TMUB2, SOX13, SNED1, CBX8, TP53I3, ANGPTL2, RRBP1, RLBP1, FJX1, SLC13A3, TCN2, PTN, ACTC1, DRAXIN, SEMA5B, ZFPM1, HTRA3, CYP1B1, HMGA1, IL1R1, SHISA6, TRNP1, UGGT1, PDIA5, PTP4A3, DOT1L, KCND2, ADAMTS9, PCCA, MCM3AP, MAPK8IP1, ATP11A, KREMEN2, TOB2, SLC35F6, TSPAN18, DGAT1, EPHA2, APOL2, ZNF385A, LHFPL3, ROR1, RELT, CLEC19A, GABBR2, GNAI1, PFKL, ERBB4, FILIP1L, SDC4, HOXB4, LGALS3, KCNE3, CAPN2, ADAM17, LSAMP, GABRD, INPP4B, EN2, CSF1, SLA, PLEKHO1, FAM222A, OSBPL11, COXFA4L2, ROR2, IGSF9B, ADRA2B, GFUS, NFIL3, PPARD, ZFP36L1, NAB1, TRAPPC2L, ALDH1L1, IFITM3, VEGFA, MEIS1, CSMD2, TMEM74B, NAV1, PDZRN3, FAM181B, DYNC1I1, DNAJC1, GRIP1, LIFR, SCN8A, TMEM140, KCNH1, PDE4D, RAB11FIP5, KLF7, PZP, ITGA9, TEAD3, CA4, ATP1A2, CHI3L1, NFKBIA, DGKH, DGKG, BTG1, KRABD1, TMEM39B, ANGPTL1, RASGEF1A, TUBB4A, MECOM, HIF1A, MYC, HOXA5, SCUBE3, BMAL1, GSTM3, HIC1, TMEM150C, RELN, OSMR, PGAP6, HYAL2, TBC1D1, ANK1, BCO1, GHRHR, MYO16, SH3BP5, RNF144A, EML4, LAMC1, PLCG2, KIDINS220, CPAMD8, MMP24, STAC2, PSRC1, B4GALNT2, SLC6A12, IKBKE, SRL, PIRT, BMP2, IGFBP2, ST3GAL5, ADRB2, CBX4, NALF2, RORA, RUNX2, PLIN1, RNPEPL1, INPPL1, PDE6D, ITPK1, SAPCD2, SLC6A13, MORC2, GASK1A, OCIAD2, ADD2, LAMC3, PIEZO2, DSCAM, EHBP1, BOK, DRAP1, A4GALT, CNTN2, ARHGAP28, GSE1, GPER1, ASAP1, FAM89A, SDC1, STOML1, PGAM2, NTRK2, TSPAN7, TK1, GREB1, ADGRD1, IGFBP4, NHLH2, LMOD1, VPS28, RSPO2, COL22A1, EEF2K, CHCHD7, WIPF1, PEAK1, STXBP5L, RGCC, SLC52A2, MAPRE2, HCN1, MT1X, SBNO2, CSPG4, APLNR, ZDHHC7, DLK1, CASZ1, SUN2, EDA, CPEB4, TSHZ3, MAPKAPK2, ITGA5, ACKR3, LRP2, ZNF423, LEMD1, PIP5K1C, RYR3, EHD1, NTNG2, GNAI3, PPP1R1B, PDE3B, PPP1R37, SERPINE2, PHB1, FIBCD1, IRX3, PCSK1, FBXW5, PDE4DIP, KIF21B, CAMK2G, TMEM208, PEDS1, ME3, ARHGAP29, PCBP3, EFTUD2, CD36, PLIN3, COL4A2, AFAP1L1, CD276, KCTD5, ELMO2, DOCK3, PCDH7, TLCD2, NPAS2, SEMA7A, ATXN7L3, STARD3, GRID1, DPT, RGS20, FAM117A, GABRA5, BCR, NAV2, TMEM200B, STH, MGLL, CREB3L2, GFRA2, STMN3, GRK5, CREM, FAM43A, EPHA7, TENM4, GJB2, ELL2, FAM171A2, KIF13A, LINGO1, PPP1R14C, NOVA2, SLC7A1, SLC22A3, CHST1, THSD4, GLUL, GRIA4, COL27A1, C4B, SNAI1, RTL1, ABLIM3, CLN8, CDV3, VASP, AQP4, PLIN4, PAX3, COL1A1, PRKCB, KAZALD1, ITGB1, C1QL1, IFITM2, PAG1, EYA2, SLC29A3, SPRY2, C4A, OLFM2, TALDO1, LAMA4, COMMD9, HS6ST1, KSR1, APOL4, KCNK3, GALNT10, ENG, CCDC85A, TLE1, CDH23, RAB6B, TFCP2L1, ZEB1, C2CD2, ID2, DISP1, STC2, MVP, HSPB7, F2RL1, GNA11, KBTBD11, TTYH3, NUDT1, TRIB1, MRPL14, RNF152, ADCY1, HCK, SGTA, BPIFB2, ZNF280B, PRCP, SYNDIG1, DST, GDF10, CHST11, NFKBIE, DIO3, ALAS1, CD248, KIRREL1, CDYL, LRRTM4, REXO2, STEAP3, PDZD2, HMGCLL1, SLC22A23, SUSD2, UST, SDC3, PLAC9, KANK3, LRRC32, SPOCD1, CCDC3, IL17D, PDK2, NFYA, PWP2, FAM168A, SCARF1, SYCP2, SYT7, F5, GPC1, CDH5, TNR, MAPKAPK3, PLXNA4, SLC35H1, FMNL2, PDE8A, DOCK4, ABTB3, TIAM1, KCNN3, CD82, NSG1, GLRX, PLEKHG4B, SMARCB1, PARVA, MCC, ZCCHC24, HS3ST3A1, TMEM63B, TNP1, BHLHE40, FSTL4, MAP7, LPP, GJC1, LCTL, SLC2A1, CXCL2, SLC36A1, NCK2, BRK1, SLC27A1, ICOSLG, SLC4A4, SLC31A1, FGF18, PRADC1, CYTH1, MSMP, PTGIS, ANGPTL4, PRKCA, MATN3, ZNF77, CST3, S100A4, ADAMTS16, MVD, RNF19A, CNKSR2, PLEKHG4, BMP5, IL13RA1, GPX3, CPED1, YWHAB, ACVRL1, IFITM1, FGD6, ETS2, SLC20A2, DAPK1, AQP3, PPP1R18, MANF, SEMA4C, SLC29A1, SGSM1, THAP12, FAM110C, MIER2, PRR5L, ZBTB46, MMP17, COL6A2, CD44, MCF2L, PLPP2, GIMAP6, SMIM29, ABTB2, MDFI, EBF1, DUSP9, GGT5, DSC3, ZFPM2, SIRPA, GSK3A, PTPN18, IRAK2, AFAP1, DAAM2, DOCK1, PICALM, MAD2L2, TBX1, SHISA2, SKAP2, TMEM176B, TMEM132E, ASCC2, FADS3, RHOU, B3GNT7, CD59, ACTG1, FLT4, PRLR, C1QL4, SPESP1, XXYLT1, PCP4, ZIC3, ADCY5, ADARB1, SLC25A39, HIGD1B, ARAP3, SLC7A8, PLPP4, VIPR2, CD302, SCNN1B, PRKCH, TNFRSF1B, TBC1D16, TRPC4, APOL1, RSPO4, IRAG1, RECQL4, ZFP36L2, PXDN, MFSD12, FBXL6, E4F1, AFF3, IFNE, SLC25A23, TMEM51, SLC34A2, NRXN2, ADCYAP1R1, SLC24A4, GPR153, ADAM8, P2RY6, GRN, DPYSL4, EEPD1, GTPBP2, TNC, TENT5B, NECTIN1, COL6A1, ZNF395, FGF13, CISH, LMNB2, LGI4, GOLGA7B, NGFR, ANPEP, GJB6, GRINA, NTF3, CLTCL1, SPOCK2, KIAA1549L, SFN, CACNA1G, ROBO4, SLC44A3, TMEM127, MIIP, WNT5A, ADAMTSL1, RHOBTB3, ADAP1, ARFGEF3, RRP1, FGR, PPP4R4, WDR11, ABCB11, YWHAQ, CPVL, SNX33, GAN, CCDC127, FRMD4A, TGFBI, STARD13, RAB20, TGFB3, SFRP5, SCARA3, ADAM12, NIBAN2, WSCD2, ITGB4, PGM1, DCHS1, COL23A1, PCGF3, WNT3, PSD4, PBX3, TIPE1, MAD1L1, LIN7A, KIFC2, ERC2, ZMAT4, HLA-E, AQP1, ARL4C, RASD1, GAB2, FHDC1, NPL, NPPC, RASL10B, RASSF5, GFOD1, SLC5A6, PSMF1, RGS16, GAL, GFPT2, PITPNM2, HEYL, RNF215, EXOC6B, ACSF3, ZNF618, ACO2, SYT9, SLC25A18, NNMT, DYSF, QPCT, RBMS1, NXPH4, MAML2, SCD, MAPT, CHRDL2, TCF20, ADARB2, SCUBE2, EFNA5, TMEM176A, TSPAN9, UNC5C, MACROD2, PPARG, MSRA, COL4A1, AP1S2, RORB, BEND6, HIF3A, PRAME, MFAP5, TONSL, SERPINH1, AMPH, DGKI, LONRF3, MOCS1, COL6A3, PKDCC, PCDH8, PRIMA1, TLNRD1, DIRAS1, YBX1, GALNT2, PPIF, TSPAN17, PDIA6, CHSY1, ACSL1, PDGFRB, GRAMD1B, NTM, PACSIN2, CBX2, ELFN1, GALNT15, CRTAC1, OTOS, PSMD8, NTRK3, EPAS1, ELOVL5, PHACTR3, CNPY1, EFCAB13, ARPC4, C11orf96
Column: NIHMS922534-supplement-Sup_Tables_1-23.xlsx-PFA-EnhancerAssociatedGene-Unnamed_3

Genes (460): UNC119B, FGD6, TRPS1, MED13L, ADGRL1, TYW2, FBXL7, USP51, TMCC3, ALX4, SMIM5, SLC6A12, SRGAP3, CDH4, UNC5A, CNKSR3, ANXA11, CLPTM1L, TMED9, PLCB4, CACNA1A, GRIA4, TMEM132C, EN1, PHF21B, PLXNA4, SEZ6L, WNK2, LRP5, KIAA1671, WDR11, ZNF713, TMEM200C, KSR2, PCDHB1, DYNC2I1, ADAMTS16, ADAMTS18, A2ML1, ZIC5, PIK3R1, ANKUB1, PPP1R26, SVOPL, ATP1B1, DPYSL5, TDRD9, IQCN, PDE4D, POTEF, RBFOX1, DRC9, CUX2, AGBL1, FLRT3, WDR31, GDF6, EIF3B, CNNM1, RHOU, MEIS1, NUDT1, CFAP161, PTN, CKM, GRAMD1B, PLPPR3, ROR2, IRX2, CHN2, PGBD4, NALCN, MYH14, GSDME, CAB39L, IGF2BP2, STX2, WFS1, ASS1, FNDC1, AK1, SLC13A3, SELENBP1, FSTL4, PTPRN2, CALM1, IGHMBP2, XPA, SLC6A13, PIERCE1, MECOM, EBF1, APOH, ZIC2, PEAK1, CLYBL, SYT9, NHSL3, ANGPTL1, PNMA8A, BLID, DAPK2, IQCE, IL16, C6, IFI27L2, GCHFR, TMEM163, EXD3, KIAA1549L, PNPLA7, SEMA3D, PITPNM3, DAP, ERICH2, WNT3, CDK20, MSANTD3, ZMAT4, MPHOSPH9, AK7, LINGO1, OLFM2, SH3BP4, DRD1, PDE3A, SLC12A1, FHAD1, CSRNP3, HOXB2, TNS3, ZNF740, ALDH1L2, PGM5, HS3ST3B1, WDR72, CCDC127, SOCS2, ZNF407, ULK4, SDK1, ABCB11, SNED1, FAM120A, DMKN, EFCAB13, TSPAN17, LMAN2, MYLK3, GLB1L2, NOS1AP, ALG2, TTC8, KCNJ14, AQP1, RAPGEF6, COL21A1, PPP4R4, RSPO2, ESYT2, TESC, SPACA9, FAM227B, TMEM218, SLC17A8, CDH26, NXNL2, OSR2, PCDHA11, RGS7, KLHL29, RNF32, LRRC55, SSBP3, ALDH7A1, TNP1, GLUD2, CEP290, POMT1, BOC, ACMSD, RFX4, STAC2, GMPR, PRR5L, SIX2, SIRPA, ABCC9, PPP1R3D, EYA4, KCNB2, UBE3C, PLAC9, DPT, COL8A1, XKR4, CCND1, MAEL, ITM2C, KIF27, IGF2, FAM135B, WNT5B, B4GALT7, TIAM1, IFT22, COL8A2, VSTM2A, ANGPTL2, NPR3, ARL4D, F5, LRP2, MEGF11, DDX41, CPAMD8, KY, NDUFB6, MCC, CCDC85C, ZNF560, ERLN, PRIMA1, CYB5R1, MPRIP, GDPD2, NGEF, SELENON, SPIRE2, SLFN13, NANOS1, HOXB3, ZBED8, DOCK3, VOPP1, MYO5B, FSTL1, LEF1, PCDHA6, CFAP54, NAV3, TSHZ1, RFX3, SLC4A4, SLFN12, C10orf67, CPVL, TNFRSF11B, BAIAP3, CNTNAP2, PLAAT2, NKD1, STK26, TRIM17, SEC14L5, SLC16A10, TMEM266, TMED3, COLQ, ZIC4, NTNG1, PARP8, B3GLCT, NRG4, PPP1R13B, CD226, PRCP, GYPC, HMGCLL1, ASGR2, SYT17, VPS37B, ZNF747, SIL1, ZNF559, GPR55, EIPR1, COL23A1, FOXP1, GABBR2, ACSS1, RAD51AP2, B3GNT2, FAM181B, ADGRD1, MLEC, ELFN2, SLC45A4, KCNH2, MAMDC2, AXIN2, RRBP1, NOM1, CCDC180, TCTN1, PAQR4, TGFBI, IGF1R, ELAVL1, GSG1L, ZNF516, APBA1, DNAAF3, SMC5, GSE1, IRS1, GPR88, OCLN, CFAP100, PITX1, PRELID1, DPP6, EP400, PPP2R2A, TMC5, AR, CDH22, ZNF280B, NEO1, SYT10, LDLRAD3, PRRC2B, SPIN1, SP5, NTF3, ADRA2B, NDST3, FAM217B, RARG, C10orf105, ZNF346, PSMB7, SCYL2, TCERG1L, THUMPD1, SLC1A3, BMP7, CDK9, MED12L, TENM3, THSD4, SELENOP, INTS1, GABRB3, SLC25A48, LRRC63, FNBP1, MSX2, USH1C, LAMA1, ERP44, SPATA4, NCAPG2, NLRP14, ZNRF2, ENTPD8, HOXD3, GDAP1, CADM1, MAN1C1, EDIL3, UBAC2, PGBD5, KCNH1, EFNA4, NOC4L, JHY, TSHZ3, HECW2, FERD3L, ZIC1, NSMF, ADGRA3, SIAH3, ABLIM2, PPP1R12B, CLIP2, SLC28A3, AJAP1, CFAP57, NUDT4, MAST3, ABTB3, CAMSAP1, GPRIN1, CDHR3, SYNDIG1, MARVELD2, KATNAL2, HOXB4, SHANK2, VIPR2, TWIST1, ADAMTSL1, TTC6, STXBP5L, PPP1R14C, FREM1, PMEPA1, HAPLN1, PLPP4, MEF2A, BMP6, PLCXD3, RGMA, RAN, CCDC85A, TGM3, CCDC39, QSOX2, ZNF618, MRPS2, SH3PXD2B, CRADD, CFAP53, TENM4, MICAL3, C2CD2, FMO1, HOXD4, IFT56, EML1, SLIT3, GALNT3, GABRA5, MBNL3, ATP10A, ASAH1, IFI27L1, KREMEN2, ZBTB49, NOXA1, FAM124A, CCDC110, LHX8, LLGL2, ZNF503, PTGR3, FRMD3, C1orf226, METTL24, SGSM1, RAPGEF2, HDAC9, CCDC126, ZIC3, HDLBP, ROR1, CNTN2, SEMA3C, MMP17, KIAA1549, SLFN11, EPB41L1, OLIG3, FMN2, VLDLR, ADCY6, PLEKHG4B, EXOSC2
Column: NIHMS922534-supplement-Sup_Tables_1-23.xlsx-PFB-EnhancerAssociatedGene-Unnamed_3

Genes (605): TFCP2L1, CAB39L, GPM6B, COL4A3, DMGDH, ESYT2, ARHGAP12, ZNF385A, TMEM132E, TNS2, SLC11A1, LGALS3, SESTD1, SPTBN1, CXCL16, KIF13A, TMOD2, SLC7A5, NQO1, ECE1, CBR1, ACSS3, GASK1B, LGR5, CBR3, CFAP68, STARD8, DOCK5, GDA, VSTM4, TUBAL3, ASAH1, ACTN2, CTNND2, GTF2E1, CLEC9A, MSX2, FMNL2, NUDT4, COL28A1, TMC5, GRIP1, HMBOX1, CYP4F11, RNF19A, KIAA1549L, MECOM, PRDM6, PPL, DTNBP1, HOXA5, FGD6, FREM1, NTRK2, BMP2K, CLIP2, FAM89A, HOXA6, GNAI1, ELOVL5, ENTPD3, MAF, ADCY8, KCNMB4, ATP8B1, GCH1, CDNF, PPP3CA, IFITM1, FGFR2, SNORC, SCG3, AGT, HPS5, TMOD1, KATNIP, FTCDNL1, GRAMD1B, PKD1L2, MAML2, NOS1AP, ARHGAP26, HOMER1, GRIA3, KCNJ3, AZIN1, ZNRF3, MACF1, SNAI1, ID1, CLTCL1, ANKRD44, MYLK, PDE4D, TMEM144, FMO2, PRKN, P2RY13, MAOA, F5, IRX3, RELN, MYOT, STK32A, NDP, PLCG2, SNAI2, PZP, STXBP5L, ADRA2B, NAV2, OAS2, QKI, CITED4, PLEKHA5, LUZP1, SOCS2, ENPP5, DYNC1I1, FERMT1, S1PR1, PALMD, ARHGEF37, KREMEN1, LRRC8B, SLC4A4, GSTM3, DNAJA4, DPYSL3, ALX4, PCCA, DST, ADARB2, TRPS1, TRPV3, TMCC3, CD109, TACC1, BMI1, PROS1, SLC6A12, ARHGAP31, RHBDL3, ALDH7A1, SOX9, ZEB1, SLC16A5, TLCD4, MS4A8, HEY2, CAMK1D, OTOGL, KCNK17, SMAD9, ACTC1, COL21A1, HOXB2, HOXB4, NALCN, MTIF2, PCGF5, DAPK1, SFRP2, FNBP1, FAM8A1, RNASET2, PHYHIPL, CELF2, IGSF11, KIF6, NRXN3, IL17D, ENTREP1, FYN, RPS6KA5, GFAP, SDCCAG8, ARAP2, TIMP4, TJP1, C1orf198, PPFIBP1, TJP2, RBMS1, MT1E, WSCD2, KCTD9, TKT, HNMT, EFCAB14, CCDC136, TSPAN2, NOSTRIN, HIF1A, ROR2, CRYAB, SIRPA, STK32C, MPP1, ASPH, DOCK8, ARHGEF9, BTD, SPRYD7, PLCZ1, TSHR, CD36, ADCY7, KIF13B, SORT1, STEAP3, LPAR3, GRAMD2A, LRRC8A, DSE, RGMA, FAM110C, SLC38A1, ASPA, SLC39A11, COPZ2, ID2, MT1A, MCC, NAB1, FILIP1, PLCD3, PLSCR4, GNRH1, EPB41L3, GYG1, HOXA7, DCAKD, SSPN, ARHGAP29, CORO6, SLC44A3, PIP4K2A, PTAFR, PPP1R3B, SPTSSA, FRMPD3, CPAMD8, RASGRP3, CYP2J2, MINK1, DCLK2, RORC, PLN, EGF, SH3BGRL2, DOCK3, RGCC, RAP2B, C19orf18, PIRT, SYCP2, SLC8A3, LYSMD2, LGI4, CLEC19A, RNF144A, ZBTB20, GPR143, STEAP2, ARHGEF4, SLC2A5, CCDC110, SNX33, SFMBT2, ATP1B1, MEGF9, PDLIM5, ASCL1, USP51, FRYL, HOXB3, ZNF438, NBN, NOS1, CPED1, FILIP1L, SNED1, C16orf95, SORL1, GSE1, LPP, DAAM2, DSCAM, FOXC2, FARP1, PATJ, EPAS1, ATP1A2, BANK1, KIT, CEBPB, CPE, PPARG, MT1F, RIN3, IFITM3, PLEKHB1, CYP27A1, GALNT15, OTUD7B, HPGDS, IRX5, AKAP19, IRAK1, PRKAG2, SKAP2, PCARE, RAB23, CD302, GAN, MYLK3, PPARA, TSPAN14, PLPP4, SDC4, IL17RB, IGSF10, AMIGO2, OSGIN2, PCED1B, PITPNC1, NMT1, PFKFB2, PDE7B, CSF1, ZDHHC3, CD226, PRIMA1, WWTR1, GSTM5, PRODH, MAP3K20, PNPLA8, ITPRIPL2, RIN2, GRIA4, BMP5, CP, CAPN2, PREX1, CXXC5, MEF2A, TMEM127, SGMS1, RERGL, ARL4C, MT1M, FAM168A, SSH2, HPS3, HOXA2, SLC6A13, GPR88, SPOCK2, FMOD, RHOU, PEDS1, GMPR, WDR11, ST3GAL6, PLXNA2, INPP4A, RAPGEF1, FEZ1, PPP1R14C, NLRP3, PLIN1, MYOF, LAMA2, WWP2, GATA2, USP54, BEND6, MAP1LC3B2, JAKMIP1, SLC7A2, GPRC5B, DAPK2, ANKRD46, CLIC6, ADD3, POLN, PRKX, ASAP1, FAT3, IL6ST, HOPX, FGF10, PLEKHF2, SPECC1, LIN7A, SH3GL2, SCP2, HMOX1, TSPAN8, RRBP1, DSTN, OPHN1, GLP1R, PPP1R12B, C1orf226, OSBPL11, CRYBG3, PPM1M, PRKAR2A, GABRA5, AKR1C1, GSTM2, AKR1E2, MCOLN2, MCCC2, FAM171B, NFASC, RCAN2, GPR75, CDIP1, LIMK2, BMP2, LSAMP, RPH3A, ZDHHC14, FAM222A, STH, TBC1D9, TGM3, ANXA11, ST6GALNAC3, PC, PIK3C2G, VIPR2, RALGPS2, TMEM150C, DCLK1, MAPT, AHNAK, METTL24, GCLC, C1orf87, ANGPTL1, BCO1, MED13L, ITGB3, EYA2, GSTM1, PRKCH, RUNX3, PTPN11, FTO, KCNN3, FAM217B, VCAN, GRAMD2B, ADCY2, CDH20, TMEM86A, MRPS28, SAMHD1, ZFHX3, SCD, SELENON, TBC1D9B, PPP2R2B, INKA1, MAN1C1, KIAA0040, GSG1L, TMEM176A, SLC20A2, EPHX1, NTN4, SH2D4A, AGFG2, AKR1C2, CAPS, PPIC, KBTBD11, LIFR, SMAD7, PPIF, ZNF728, DGKD, PAQR8, IL13RA1, STEAP1, CRYL1, PLXNB3, ZFP36L1, UST, ADAMTSL1, PADI2, TANC1, SCUBE2, KSR1, ABCC9, EFCAB13, C11orf65, SELENBP1, PLAC9, SLC25A43, ZBTB38, RUBCN, DPF3, NTNG1, ADAMTS9, ARK2N, RHOBTB3, DACH1, FMN2, LIX1, BHMT2, SMOC1, PITPNM2, HSPB8, CHDH, CNTN1, MRPS6, ANTXR1, FSTL4, OGFRL1, USP35, CPNE8, LAMP2, GSTM4, ST6GAL1, TRIM29, TMEM176B, CTBS, PFKFB3, SGSM1, HOXB7, ZCCHC24, KAZALD1, MAPK1, ENPP4, AKR1C3, AQP1, TLE4, PGM1, SLC44A1, PCP4, ANKRD28, OLFML2B, TTN, FAM181B, LONRF3, TLN1, SLC24A3, PPP1R3D, MBNL1, RIPK2, PNPLA7, PPM1F, MYOZ1, PRCP, SLC25A20, PHACTR3, BMPR1A, RAB30, FMO4, GSN, TNR, KCNN2, AHCYL1, ARRB2, IFITM2, CST3, HEY1, ANO6, ALAD, SYT17, ART3, ELF1, ABI3, SLCO3A1, MYO9A, ASS1, HOXA3, PLEKHA2, TNS3, ZNF676, NPPC, PPP2R2A, RSPO2, TPD52, DEUP1, CCDC141, THSD7A, RAB7A, EMC2, TRDN, KCTD21, CYP4F3, CALCRL, MRAP2, GAREM1, CNKSR3, VXN, KCND2, PDE4DIP
Column: NIHMS922534-supplement-Sup_Tables_1-23.xlsx-PFSE-EnhancerAssociatedGene-Unnamed_3

Genes (918): ALPL, PLCB1, PDZRN4, NOL10, GLUL, TMEM74B, ACER3, GAREM2, NEK6, MAD2L2, TSC22D3, SLC12A7, MLLT1, FIZ1, SCARF1, CLDN10, ITPKC, NTAQ1, WFIKKN2, KAZN, MDFI, ST8SIA4, U2AF2, ARHGAP1, LZTS1, RHOB, THBS1, INO80E, TBC1D16, TOLLIP, CDKN2B, AFMID, CX3CL1, SSBP4, MEGF6, SRC, PLSCR1, YRDC, SERPINH1, ACAN, SLC52A2, PPP1R12C, GRHL3, OLFML2A, SREBF2, SLC26A11, CIRBP, EDA, DOLPP1, CACNB1, KIF14, STK25, FNTB, COL6A2, SLC35E4, TGM2, PSMG3, COL18A1, KCNH7, KDM4B, GABRD, AMOTL2, PRXL2B, LRRC3, SAPCD2, ADRA1D, MTHFR, TRIM69, FHDC1, L3MBTL4, MRPL14, ZNF691, AP3D1, MLST8, CDKN1B, SPRY1, TSNARE1, SPRED2, HES4, XXYLT1, SEMA6A, FMOD, WIZ, PDZRN3, CDH22, KCND3, MIF, DYRK1B, CSGALNACT1, ZNF697, PIP4K2B, ARHGAP42, LSM7, FURIN, SEMA6B, RORB, EPAS1, SLC6A3, MAPK8IP1, SIK1, ITPK1, RARA, GNB1, ZC3H18, LRRC42, C11orf24, TRIP10, RAB40C, ASIC2, ST8SIA2, P2RY1, ATP8A1, TXNRD1, TMEM63B, LRRTM4, INPP5A, CHST1, TPRN, ADGRL2, HIC1, SAP130, TSKU, TAFA5, GDF10, RHBDL1, BRSK2, NUDT16L1, TRAPPC2L, HIGD1B, SP5, NFKBIE, DEDD2, TNC, TRIM9, CACNA1H, ISYNA1, RMC1, PDGFRB, UCKL1, GPBP1L1, PLEKHM2, RAB33A, ETV4, PNMA1, TCIRG1, FARSA, EPHB4, GPR4, NPAS2, NOTCH3, CHL1, ADAM17, SF3A2, TMEM51, ISOC1, GJC1, TBC1D9, UNC45A, PRELID1, EFNA2, TNPO2, CA11, FGFRL1, MT3, LDLR, ZNF77, FBXL19, DOCK1, POU3F2, MAP2K2, TPBG, ZWILCH, TBX3, NELFA, IDH3G, HMGN3, NCAN, PDIA6, FBP2, ADGRA2, LAMA4, ZNF257, AIM2, LMO4, ZNF768, FAM184B, YIF1B, HTRA3, STARD10, TCF25, FGF18, SPRY4, CKS1B, DOT1L, INKA1, ANAPC13, ELFN1, SLC9A3, GGT5, TNFSF10, MCF2L, BCL11A, PLIN3, POMGNT1, B3GALT1, ZNF784, SLC2A1, XYLT1, TONSL, PTP4A3, POC1A, SNAP25, SPNS2, SDSL, FTL, WDR82, HDGFL2, PTHLH, ENC1, MAEA, DGAT1, NCEH1, WRAP73, ENPP1, DMAC2, RTL1, CISH, REXO1, PPP1R37, SLC35F6, ELOVL2, SAMD14, SACK1G, DPP9, ZNF581, EFNA4, SCMH1, DEPDC1B, TCF3, SPAST, KCNA3, ZEB2, MYO3A, TRIM2, TWF2, NCAPG2, CYP27C1, PHF20, ZNF362, DDX41, KCNK5, ARHGAP4, ELMO2, ADRA2C, CACNA2D2, CAMK2B, ST8SIA3, TIGD5, CSNK1E, NPRL2, LUM, RAP1GAP, LRP8, PDE6D, TBX15, EPN2, CALD1, HS3ST3B1, ICOSLG, PDE10A, PBX3, PUF60, PCBP3, TBX2, PCP4L1, B4GALT7, CSPG5, XRCC3, CHST10, RASSF1, MEX3A, PANK4, FLT1, NES, TMED9, CASKIN2, DDRGK1, ABCD1, NIBAN2, OTOF, KIF5B, COLGALT2, SORCS2, SOAT1, GPC1, AHR, SSNA1, MAST2, MGLL, TMEM132C, TBX1, ASTN1, ZFHX4, NRXN1, LEF1, PIEZO1, SCAP, ABLIM2, NEUROG2, ANK2, AKAP12, NXN, KIFC2, SBNO2, MED16, CCND1, MUL1, IRF2BP2, TTYH3, MIDEAS, FLRT2, NECTIN1, MTHFD1L, KIF21B, PLEKHG5, GPR137B, GLIS2, CASZ1, SVBP, YTHDF2, WSCD1, SDC1, F2RL2, SEMA5A, STON2, ITGB1, CPTP, RCBTB1, HS6ST1, SDF4, EXOC7, SSBP3, PLEKHJ1, FADD, KCTD5, FANCL, EEF1D, NAA40, PEMT, RNF207, QSOX2, IBA57, KCNJ4, NR2E1, LAMTOR5, TLE1, CACNA1I, NALF1, MAPK7, EPHA2, CLU, LIMA1, SALL1, ANKRD65, SMAP1, EIF4EBP1, CRACDL, VSNL1, WASHC5, QSOX1, EIF4A3, ZFPM1, SEMA5B, ANKFY1, PARVA, LMNB2, CEBPG, COMMD9, ATP6V1H, TMEM250, VPS28, SEZ6L, MMP17, FOXN2, RNF103, LMAN2, TCERG1L, NRCAM, AXIN2, NGFR, UBAC1, ADGRG1, IGF2, TK1, MDH2, SPINDOC, ATAD2, LRRC75A, ITLN2, DDX49, AFAP1L2, TMEM201, MFGE8, FOXO6, CHMP1A, CNNM3, TNFAIP6, C19orf25, SUCLG1, HEXB, ARHGAP45, ADAM12, SNX3, TIFA, KIF18B, SLC39A3, TRABD, SLC1A2, KIF26B, SPINT2, SALL3, FZR1, SLC7A10, CBLN4, PODXL2, FNDC10, DCX, CD2BP2, STIP1, ATP11A, BAP1, TPX2, GNAO1, NEFH, CBX8, CCDC137, TSPAN4, RXRA, GJC2, MIDN, HGS, RASL10A, WBP11, MICALL2, NYAP1, TPSB2, JAG1, TMEM87B, NDUFAF4, TMC6, SH3RF1, GPX3, RYK, FBXW5, MAD1L1, BTBD6, CSPG4, EMC6, KCNK6, ATPAF2, AREL1, LNX1, SLC4A3, ZNF195, SFN, TNFRSF25, PCDH12, DUSP16, LHX6, MTA1, SHB, CPSF1, ARFGEF3, ZBTB48, FAM43A, CBX4, GPT, RNF40, PPFIA1, PTN, FCHSD1, MEST, MID1IP1, ATXN7L3, SMARCC1, KCNK3, PALM, ADCY5, LRP4, LDB2, TMX1, CCDC6, TNFRSF1B, FZD2, TSPAN17, MAGI3, IL4R, RNPS1, CDH5, MIER2, DPF2, CRYM, RAB31, HAPLN1, GPSM1, ZBTB18, PHYHIPL, ETV3, DPYSL5, EFNA1, CDCA4, ARL16, RECQL4, TTBK1, PMEPA1, GRK5, PID1, HPCAL1, KIF26A, RND3, ITPRIPL1, HES3, AGBL5, TSPAN7, B3GALT6, ADORA2B, SGIP1, ARAP3, TLE3, PYGO2, SACK1D, C2CD4C, LFNG, BOK, ABTB2, RAB39A, CCT3, WNT7B, TRIQK, ZMIZ1, CACNA1C, PMP2, GPRIN1, TSPAN33, HACL2, ALDH4A1, COA8, CLVS2, MYO1D, PPP1R14A, MEX3D, HOOK1, LRATD1, NRIP1, GUK1, AGRN, CABP7, SSTR2, IGFBP4, ILRUN, GRM3, SHC1, AKIRIN2, TRAM2, DLG5, COPG2, PCDH8, KCNQ3, SCARA3, VAT1L, MFAP2, SH3BP2, EPHB2, AXL, PLCH2, LTBP1, FBXL6, SLC36A1, MTSS1, CDC42EP3, E4F1, ADAMTS2, GTF2IRD1, DNER, TREX1, AIMP2, GATD3, PRSS56, CLCN2, FAM222A, VASH1, BRINP2, DHPS, GINS2, MAN2A2, RABEP2, CACTIN, PHLDA3, TPM3, TAF11, ZNF185, DTYMK, MVD, SLC25A51, COL6A1, ELF3, SLC6A8, CAMK2D, TMEM39B, STK39, GCA, DGCR2, PCSK6, BAIAP2, STK11, MID1, SLC22A23, TMSB4X, ABLIM3, MANF, KCNC4, EFNA5, CASQ1, ARHGEF3, PACSIN3, ALS2CL, SYT7, GTF2H3, ELN, SCN8A, GPR153, PRRX1, CBX2, NOL4L, BTG2, CASKIN1, RASGRP1, EDN2, TMEM255A, TMTC4, RIMS3, CACNA1G, VAV2, SRPK3, LPL, TRAF7, NALF2, FJX1, RGS16, MERTK, WNT5A, RRP1B, TIPE1, SEMA3F, DIRAS1, DTX3, TLX1, DVL1, MT2A, PEA15, SLC6A11, MKNK2, DLK1, TMTC2, CSNK1G2, DPYSL4, MUC2, NRARP, CSMD2, SRD5A1, RAB1A, ADAMTSL2, SGTA, TMEM115, PHB1, RCOR2, MAPT, MXRA8, INTS11, LMOD1, LRP5, CUX2, GULP1, TRIB1, MCUR1, ZNF710, LHX2, DCLK2, ABHD15, ZFYVE21, ITM2A, NRP1, EPPK1, PCDH1, NTN1, ADAR, EME2, NKD2, OPRK1, HSF1, KHDC4, C3, MFNG, LPCAT1, COMT, NGF, CBARP, DOK4, YPEL3, DDX52, ALAS1, JAG2, ATAD3B, LYN, ARNT2, LRRC3B, WNT11, KCNE4, FOXF2, LARGE1, LTBP2, MAFK, PIM3, MCM2, INSYN1, DACT1, EPHB3, CCL2, UBE2S, SAC3D1, EBF4, AIF1L, FREM2, GLRX3, FRMD4A, FOXG1, MFN2, CYRIB, SOCS3, SLC35H1, VPS9D1, PDGFRA, TMEM151B, DIO2, ATP5F1D, ZNHIT3, GUCD1, SUZ12, MATN3, RFC2, ZNF629, ARL6IP5, BLM, KLHL17, SAMD8, UBAP2L, ZNF423, PRDM16, SLC6A6, ERC2, MED10, ZBTB49, CTTNBP2NL, SNCG, ATAD3C, RBPMS2, VWA1, SHTN1, TRPV3, DRAXIN, PNMA3, IQGAP2, INHBB, CCND2, BCL2L2, ITGA9, PTK7, RERG, AKT1, CCDC88C, FAAP100, ADCK5, TXNDC12, TNFRSF18, MYH9, CA2, LEMD1, PREX1, BMPER, QDPR, ECEL1, UBE2J2, TBX5, TP73, LCORL, THAP12, ARFGAP2, ELP6, SPRING1, TICRR, CDK11B, EMP3, ACOT7, TRIP13, LMX1B, CHRDL1, LMO1, CEMIP, CENPA, HAPLN3, ECE1, LIMK1, MATCAP1, INKA2, AP2A2, ASB1, PTPN18, AURKAIP1, TCF4, VEGFA, BRI3BP, PMPCA, KDELR3, RGS20, SLC8B1, CRABP2, FBXO31, GPC4, KBTBD12, PEF1, TBCC, UPF1, TMUB2, PGF, FAT4, NCOA5, GPR85, ECI1, SSR4, RASL11B, HDAC4, LRRC37B, COL1A1, PWP2, CMIP, HS3ST3A1, CYYR1, IGDCC3, RTN2, NOC2L, PTPRS, HYAL3, NHS, GABRA3, RPL28, CAMK2N1, SEMA7A, COPS3, TCF20, CMTR2, LRRC32, RELT, TNIP1, PLOD1, CTBP1, COX10, LAMC3, PFKL, UBIAD1, MTCL1, BSG, GTPBP2, NFAT5, KLHL20, PAXX, MIIP, JUND, ZNF521, PHF13, CDH23, PC, MAGED2, GADD45A, PLXDC2, OLFM1, UBE2Z, ADAMTS19, MAPKAPK3, KIF1A, RRM2, DUSP9, KSR2, FOXP4, TNK2, NOC4L, PDIA2, ADAM19, LINGO1, INTS1, FGFBP3, CCDC167, LIF, SLC2A6, GPC3, MAMDC4, COL5A1, DLL4, ACP2, GFUS, TMEM132B, ATF4, CNIH2, FAM78A, DIO3, DPP7, GOLGA7B, UNC5A, ACSF3
Column: NIHMS922534-supplement-Sup_Tables_1-23.xlsx-RELA-EnhancerAssociatedGene-Unnamed_3

Paper: PMC5993422 (part 2 of 3)
